Source: Rummagene, which extracts columns of genes from supplementary tables. Genes are given as human symbols even where the study used another organism, and not in the table's order.

Genes (1057): SAA1, SULT1A1, UBE2N, KLHDC4, HNRNPAB, ARAP1, ARHGAP26, SMC1B, IGFBP5, ATP5PD, RPL12, NONO, PTK2B, BLOC1S5, PFKFB2, PSMB9, HSD17B8, CAB39, CTRB2, TCN1, SUN2, RAB14, MMP9, STK26, ARL8A, GNB1, CBX5, SNX3, THBS1, KLK7, EIF4A3, SMIM1, SH2B3, PRG2, SRGAP2, APOL2, GNLY, RASAL3, HDGFL2, NCAPH, PSMB7, CEBPB, SORD, IGF2, ADAMTS8, SH3BGRL3, CUL4B, AHSA1, NCF4, BST1, PRNP, SLC4A1AP, GNA11, EGFL6, LOXL1, TAP2, SPAG9, SUPT16H, TSPO, VIM, LUM, DKC1, AMPD3, ALOX5, ENDOU, PXK, PADI3, HMGB3, HECTD3, NHERF1, GAPDH, SYNCRIP, BAG6, FCAR, TOP2B, GATAD2A, PRRC2C, CYB5A, GAS2L1, PSIP1, CD9, CD47, PLA2G7, SAMSN1, COX7C, XRCC4, PLP2, DNAJB6, DHRS7, PIP4K2C, CLU, BOD1L1, NFATC1, ACADVL, TMPRSS11B, ACTN1, SPINK5, OXCT1, KLK14, C3orf85, C3, PGK1, ILF2, ANP32B, MYO18A, NPM1, LPCAT2, WDR17, ETF1, MCM3, MTTP, THUMPD1, TKT, SFTPB, TOR1AIP1, SIRPA, EFHD2, MUC7, DEFA3, SUB1, SUMO3, SPAG5, THYN1, H1-10, BRD3, CST5, ITIH2, MTA2, PRSS2, NTN1, NNMT, FBP1, CBX1, PTPN6, MPZ, TNIK, H4C16, CYP4F3, MFAP5, PAPOLA, PLA1A, SMARCC2, HMGB2, RBBP4, EML3, PCNA, BANF1, PRPF40A, C1orf56, PTGDS, S100P, APOC2, WBP4, WDR1, MIER1, DNAJA2, SHBG, RPLP2, RALBP1, MAGED2, EIF2A, DDX39B, RIGI, PCSK6, CDH5, VIT, CRP, NMT1, TPP2, SEMA3B, SSBP1, SMYD5, VDAC2, PTPRC, BMX, PSMB2, FLOT1, EIF3M, CDH1, UBE2R2, MAPK1, KLKB1, NCAPD2, LAMTOR1, HADHA, UBE2H, DNMBP, TXNIP, RASSF2, WASF2, USP8, DPY30, RAD50, PRG3, CDA, SIN3A, AOX1, NOP58, ERLIN1, ENO2, HSD17B12, MAP4, ZC3H15, TPP1, GPD1, ALPL, ARHGAP27, MAP2K1, PAF1, SASH3, BGN, PEPD, AGO2, COPZ1, TP53I3, SERPIND1, CTSW, ATG3, KMT5A, HYAL1, PRSS1, PNN, TJP1, RTF1, RELA, TMX1, ACTR1A, TNNI2, GTF3C4, CMPK1, PPP1CB, DSC3, PPP1CA, PDGFD, APOA2, RUVBL2, LCN2, LTBP2, MOV10, ZC3HAV1, EIF3I, TMPO, ATRN, GPC5, TNNT1, MGLL, HSPH1, RBM8A, EEF1D, CD177, SEC31A, ANTXR1, SRSF4, SEC23A, RPA1, COX5B, TXNRD1, LDB3, SLAIN2, HMGN5, CEMIP, LGALS3, SFRP4, ISOC1, HTATSF1, EIF2B2, ATP5IF1, TNXB, SCAMP2, A4GALT, CNPY3, F7, SNRNP70, RBBP5, SELENBP1, DOK2, SSR1, SCFD1, CFL1, RNASE6, MGST1, MCAM, SACM1L, PSMB8, TYMP, MOSPD2, MGAT4B, PSMB3, RBBP7, ARPC1A, GGT1, SHMT1, RIOK3, DKK1, CHST14, RILP, AMY1B, LYST, ISG15, ECHS1, CDV3, TBC1D23, UBQLN1, CREB1, C8G, SRSF6, CPSF7, AKAP13, ADAR, RO60, USP39, CD99, FETUB, CLASP2, ELN, PRKAR2A, SNRNP200, G3BP1, KDM1A, SART3, CYB5B, HSDL2, CALHM4, EPS15L1, MARCKSL1, WASHC2A, MIF, DCTN2, CFH, TRIR, LCP1, CCDC93, ITGB2, FBLN7, SDC4, ANP32A, HDGF, SF3B1, PTBP1, SERPINA5, SNX9, BBOX1, HNRNPR, H3-7, SYK, SAFB2, CTR9, HMGA1, RTN1, RALY, ATP5MG, H1-5, CPQ, H2AC21, OAS3, U2AF1, ANGPTL3, BDH1, DTX3L, TMED9, MAGOH, RECQL, PFKP, H2BC12L, JMJD6, TBC1D10B, SEPTIN10, APEX1, RBM25, DCAF8, CAMK2G, RPL7A, CASC3, RNF40, C8B, CKB, EIF3L, TNNT3, PIK3R1, GLYR1, KLK11, KIF2A, ARGLU1, RARRES2, PBXIP1, HGFAC, SNRPB, GP9, CLEC3B, HVCN1, PC, LAP3, SRSF3, PCYOX1, DDX21, EPRS1, AHSP, HNRNPD, CCL16, SORL1, EXOC5, ARFGEF2, CDC37, PGM3, PSMD1, PARP9, SRGN, CPVL, OCLN, DSG3, EEA1, EXOC1, HMGCL, OXR1, LFNG, LZIC, SPP2, ITPA, CLIC4, UBE2I, TARS1, CALR, TRIM16, SMARCE1, TOP1, PKLR, STRN, DBR1, PPT1, U2AF2, SF3B3, NFKB2, GAPVD1, BNC2, RNPS1, YES1, PDZK1, VAPA, CYBA, ANTXR2, FLNB, C1QTNF3, MAT2B, C1QTNF1, CRISPLD1, DPT, PRPF38B, H1-2, FCN1, CHID1, HPRT1, SIGLEC5, ITGA6, SKIC3, AHCY, RBM39, RERE, TUBA8, SRRM2, GMPR2, SDCBP, SUCLG1, GP5, ARPC5L, PLBD1, HNRNPC, F12, SEL1L, ST6GALNAC6, H1-4, GBA1, ATP6AP1, MBNL1, BLVRA, VPS29, SETD3, LMNB1, REPS2, SRRT, CSK, RMDN3, CES1, BAZ1B, FCHO2, CCDC126, EXOC2, PON1, ANXA3, WDR81, CKM, EIF3E, SCYGR5, SRSF1, SHOC2, NACA, TRA2A, NUCLEOLIN, PHB1, SMARCA2, CBX3, CD36, SERBP1, MICU1, PPM1G, C5AR1, ZZEF1, TRIP12, DUSP23, CD63, HAO1, HRG, GOLM1, EIF3K, PLIN2, GPLD1, SOD2, PPP1R11, SRSF11, CLTB, PTEN, MCM5, SF3A3, BLOC1S1, NOTCH3, ITIH4, ATP6V0D1, DLD, SLC25A5, THBS4, CD74, STIM1, EIF3D, SF3B2, IL33R, CLSTN1, ASPH, PARP1, HMOX1, FNBP1, IQGAP1, SUPT5H, WDR91, PLCG2, LYPLA2, APOBR, ANGPT1, RPS20, CTSH, PCNP, SMARCA5, VPS35, INSL3, RCC2, IFITM1, LECT2, ROCK2, RPL22, PDGFC, FBLN2, SRP9, MGP, RPS24, HGD, NUCKS1, METAP2, ACP1, INHBC, BCR, EEF1G, SAA2, TBCB, PLXNA3, DCUN1D1, TIPE2, PPP1R7, HMGB1, AARS1, CHRAC1, KRTDAP, MYL11, ABRACL, PDLIM1, ADAMTSL4, RUVBL1, PPP6C, UNC13D, PGLYRP2, DERA, MOB3A, CHAD, TNFSF13, DDX42, IGF2R, DAZAP1, ACAA1, COCH, MNDA, FBL, ITLN1, SRP54, SRPK1, DNAJC8, RPL27, SLC18B1, CCN5, SELP, LAMA5, APOA1, ADAM10, BTF3, VEGFC, IWS1, MATR3, PSMD14, ADAMTSL3, VAMP8, SCAF11, ECH1, EIF3H, EWSR1, FGR, GMPPB, HMCN2, DEF6, CA6, CST7, PDZD8, PCOLCE2, APOC1, MYOC, SARNP, RBMX, CDK11B, IGFBP3, MVP, SPRR3, TPR, SFRP1, SPCS2, ARHGDIB, NOP56, IFIT5, CA4, GAL, USO1, ATP6V1H, CFHR1, RIPOR2, ENDOD1, AGXT, EDF1, CCL17, SRSF10, SH3KBP1, CST4, SDHB, ILK, THRAP3, NASP, CCAR1, NPL, GP1BB, LCAT, TXNDC5, ADAMDEC1, CAP1, SMC3, SP100, ST8SIA4, MYH3, MIA, NRF1, PSMA4, CCN1, LDHA, CLCN6, MUC5AC, U2SURP, KNG1, PFKL, CFHR5, WARS1, TCERG1, BACC1, INHBE, HNRNPUL2, SFRP2, AFM, COX5A, FGFR1, PDZK1IP1, AGTPBP1, NANS, DEFA1B, ENTPD5, MEFV, WDR26, TGFBI, LRRFIP2, ACSL4, SF3A1, HSP90AA1, FLII, RPAP3, SUCLG2, CTDP1, THBS2, PYM1, LUC7L2, EEF1B2, SF3B6, LMCD1, BMP1, ITGB3, PF4V1, SART1, GTF2F1, SET, EIF4H, RPL10A, COMP, LOX, DRG1, FGFBP2, SH3GLB1, MYBPC1, PTX3, GBP1, NEK7, CNTN1, KTN1, CSNK2A2, SAP30BP, IGFALS, SF3A2, ATL3, FAH, RPLP1, GAR1, AKR1C2, ARID3A, ANG, TREML1, H2AX, ACSL1, EHD2, SEC13, MMP14, XRCC1, ERO1A, PRTN3, PARVB, SSC5D, PMM2, CSRP3, ACBD3, HP1BP3, H2AZ1, SCG3, NEDD8, DST, HPCAL1, CCN3, NDUFS7, APBB1IP, PCYT1A, RGS18, PEBP4, CDC50A, CA2, ITGB1, ATP6V1B2, GCA, MLEC, GMFB, SSRP1, F13B, HNRNPH2, NUTF2, ALDH2, LYN, NDRG1, DCN, ITGA2B, WASHC3, TCOF1, VPS35L, MFAP1, TNNC1, DDX39A, RANBP3, GALK1, SLTM, SQOR, HNRNPU, HNRNPLL, CETP, C2CD5, CFD, DRAP1, GRIPAP1, PCOLCE, CCDC3, DDX23, XPO6, LEO1, EXOC8, MAP7D1, ADD3, SMAP2, ANP32E, BBX, SON, MMP8, ATP5PO, TINAGL1, G3BP2, C1QBP, RAD21, YTHDC1, ISCU, EXOC7, ACAT1, ARIH1, FBLN1, ARK2N, HSPA4, GFRA1, SFTPD, FMNL1, SURF4, APOE, MCEMP1, WDR5, WDR37, XPO1, CAPNS1, SNED1, SYT11, CCN2, LEFTY2, PANX2, FPR2, CTTN, PRP4K, FUS, GNAI3, AGFG1, CCDC124, AHSG, PGM2, HMGN2, PMPCB, CPB2, CSNK2B, PTMA, MSLN, BLOC1S3, DCTN4, SERPINA4, SAMD9, LYPD3, EIF3B, VGF, PPBP, SCPEP1, DEK, FKBP5, LARP1, ALDH7A1, PFDN2, DNMT1, KRT18, GSN, PTBP3, CCL5, SMC2, VPS26A, AP3B1, ABI3BP, CUL5, RPLP0, LPL, TUBA4A, ERH, REEP5, EPS15, CXCL12, VEGFA, FPR1, CLC, MAX, BLOC1S2, SEC62, CAPG, KRT75, EZR, ACAP1, PDCD4, CFP, NRGN, SNRPA1, FKBP15, G6PD, TMA7, PCMT1, MEPE, GPX4, OLFML3, PAM, VCL, ACIN1, PPP1R2, SMARCD2, MYO1F, IFI16, SRP14, FAM107B, CYSTM1, ALDH1B1, LDHB, PRKACB, PTN, ETHE1, EIF3CL, ATP6V1D, FAM3C, ECRG4, LMNB2, NDNF, SRSF2, RPN2, FAU, DNAJA1, APOC3, ALOX5AP, APOM, MAPRE2, APOA4, APOB, PMVK, STMN1, EMD, COX6C, AP1B1, SRRM1, ZC3H18, SH3GL1, FBP2, STARD10, GAS7, ALDOC, CRIP1, RASA3, EVI2B, MAMDC2, PIK3AP1, BTF3L4, ALDH1L1, PKM, MMP3, ILF3, TEX264, MTREX, SNU13, CCDC197, CRTAC1, MACROH2A1, FEN1, DTNBP1, CACYBP, SERPINA12, SAMHD1, F11, FN3K, SAFB, AP2A2, DMKN, FCMR, DLGAP5, RBM3, POR, HSP90AB1, BUB3, TUBB1, PML, HMGN1, SCP2, SFPQ, MIA3, ABHD14B, NOLC1, ARL6IP1, MCM6, LTBP3, TGFBR3, MBOAT7, H6PD, GRAP2, NFKB1, CEACAM8, IMMT, EXOC6, CLIP1, PENK, RPL29, H1-3, DNAJB1, NIBAN1, USP47, PPIG, STAT3, SMC4, ADD1, CERT1, FCN2, DIPK2A, LUC7L3, WTAP, IGFBP6, GIMAP4, GFPT1, MPIG6B, DYSF, DNASE2, EIF3A, HK3, DECR1, GTF2F2, COX4I1, GBP2, PLA2G4A, CANX, STAG2, PSD4, BSDC1, PIP4K2B, SERPINE2, SELENOP, CDK5RAP3, SLC25A24, ACTL6A, PECAM1, ST6GAL1, TMED7, ERP29, CHMP2B, EIF3F, DR1, CTSC, TRA2B, ZNF207, GPX1, OLFML1, ITM2B, NOTUM, GRK2
Column: 13054_2024_5000_MOESM2_ESM.xlsx-ARDS-vs-HC-Gene_Name

Genes (312): PVR, AOX1, CLCN6, RELA, SRSF11, C5AR1, HMCN1, FARSB, HADHA, VASN, CDH13, ATP6V1H, NIBAN2, FDPS, PFDN2, ETFA, ALOX5AP, STAT3, MYO9B, SH3GLB1, DCUN1D1, PSMD2, ETHE1, PSMB7, SDHB, DR1, RECQL, NNMT, CUL4B, TSG101, PFKFB2, ARL6IP1, PRSS2, HSPH1, SYT11, GTF2F1, SHMT1, IPO5, CNDP2, KLHDC4, ADAMTSL3, DEFA5, C1QBP, CFL2, WTAP, TXNIP, HSD17B8, CRYZ, ACAP1, FASN, VPS26A, SORD, PRPSAP2, AGTPBP1, ARK2N, ATP6V1D, PGM3, ATP6AP1, OXCT1, FSCN1, DBR1, RACK1, ACLY, LDB3, SPCS2, DDX39B, PSMB9, PSMC3, SIRPA, DUSP23, MYBPC1, EEA1, U2SURP, BAX, MYH3, PSMD5, TRIP12, GARS1, SIN3A, PRP4K, CYSTM1, ACAT2, HGD, RFC5, SULT1A3, UFC1, FGR, RAD50, CD63, C2CD5, ACTN2, VPS35L, PSMC6, ME2, SERPINB9, NIBAN1, MGST1, CA3, USP7, NDRG1, SLC4A1AP, HLA-E, SFTPD, BOD1L1, DCTN4, RP2, ENDOD1, MCM5, PLXNA3, NOTUM, SNU13, AP2A2, S100A2, CA4, TNNI2, UGGT1, FPR2, CSNK1A1, COPZ1, GATAD2A, ERO1A, WDR81, DDX21, TP53I3, WBP4, NCAM1, PGLYRP2, ADAMTS13, C2, GLRX3, LAMTOR1, RBMX, MAT2B, BLOC1S3, CDV3, GTF2F2, ZC3H14, SLC25A24, YES1, TRIM29, SCAF11, SEC13, DNAJB6, SON, HPCAL1, MTREX, SACM1L, UBE2I, EIF2B3, LAMA5, PCNP, IL33R, DCTN2, PIK3R1, RPS6KA3, LYST, PON1, USP39, DHRS4, CLTA, PARP1, BACC1, XPO1, CHMP2B, EDF1, SF3B6, TFAM, PDLIM5, SART1, THYN1, PC, MBOAT7, CASC3, PHGDH, RPS28, ARID3A, GRIPAP1, BAG3, FBXO22, DRG2, CDO1, PYGB, DDX6, DPM3, NCAPH, WDR17, ATP5PB, TPR, TNNC1, OGDH, HADH, CARHSP1, ENTPD5, SEC62, CCDC126, ACOT13, COX7C, ABHD14B, RAP1GDS1, NPEPPS, SAP30BP, FUCA2, DNMT1, EIF1AY, GRK2, HVCN1, TRIM4, ZZEF1, CDC50A, BAZ1B, AGFG1, ADAR, SCFD1, HSPA4, NAA25, ALDH7A1, CCDC22, ALDH1L1, ALDH2, ACTL6A, MATN2, JSRP1, MAP2K1, CHRAC1, TRIM16, MAMDC2, GOT2, RBBP7, BID, GLYR1, ALDH16A1, CES2, SPAG9, HSPB6, METAP1, ZC3H15, POR, LEO1, TDP1, SUN2, TEX264, NEK7, STARD10, UGDH, DYNC1I2, ISOC1, CLIC4, COPS8, ZC3H18, CD93, GAR1, ATIC, MEFV, PSMB8, SORL1, HAO1, WDR91, ITPA, DOCK11, VPS25, PNKP, BHMT, CSRP3, RPA1, CCL17, C1QTNF1, KDM1A, CPSF7, USP8, SMYD5, COG4, PI3, SETD3, SRC, TBC1D10B, ERLIN1, A4GALT, PLAA, WDR26, NANS, DNMBP, FETUB, AP1B1, PSMD6, EMILIN2, SAMD14, BBOX1, MX1, RERE, TAP2, IRS2, PRPF38B, BSDC1, ATP5MG, TXNRD1, IMMT, GMPR2, PTBP3, ATP6V1A, MAP4, PTK2B, ALDH3A1, GSTM2, LZIC, DPY30, CTRB2, XRCC4, CYB5A, RBBP5, OCLN, ALPL, CUL5
Column: 13054_2024_5000_MOESM2_ESM.xlsx-ARDS-vs-DC-Gene_Name

Genes (506): NT5C3A, ASPH, SNX9, SMARCE1, FBXO22, VPS29, DDX42, PYM1, ECHS1, CHRDL2, NOP58, STRN, CAMK2G, BLOC1S1, SPINK5, BLOC1S2, CLTB, ITIH4, EXOC7, DCN, CBX5, CCDC124, SFRP1, PSMD14, S100A2, PLBD1, NOP56, WASHC3, SNRPA1, ACSL1, TIPE2, PWP1, RBBP4, COX5B, ARGLU1, PLA2G7, PRH2, RPN2, RNASE6, MYOC, CAPG, ARHGAP27, AARS1, IGFBP4, RPS24, H1-10, PTEN, SEC23A, DKK1, DLD, ZNF207, ISCU, DCAF8, CBX1, APOB, ATL3, UBE2R2, COX4I1, GSN, COX6C, CTR9, TMED7, SF3A1, SDC4, PRNP, CNPY3, GP9, EXOC2, PTN, SNRNP200, LOXL1, PIK3AP1, CES2, CBR3, MARS1, CXCL12, SLAIN2, OLFML3, LUC7L3, BANP, EXOC4, LYN, HNRNPH2, EXOC1, SEMA3B, SUCLG1, SLC25A5, CCT4, EVI2B, EXOC6, ATP6V1B2, CTSW, DNAJC7, PCOLCE2, TMED9, NNT, ACTR1A, SF3B1, PSMA4, RARRES2, RMDN3, PRKDC, FAT3, ST6GALNAC6, PSMB3, APOC1, RILP, PPP6C, APOC3, SMC2, SERPINA12, HTATSF1, HLA-E, PDZD8, HMCN2, NEDD8, HP1BP3, MIA, PRPF40A, F11, MICU1, CD74, AKAP13, RASSF2, ICAM1, LAP3, PAF1, PSIP1, SSBP1, ATP6V0D1, CLIP2, PLA2G4A, SIGLEC5, VEGFC, SQOR, GSR, EPS15L1, HK3, SP100, COX5A, DDX23, FGFR1, CDK11B, PCYOX1, LMNB2, STIM1, FKBP5, PRG4, ARHGAP30, GBP2, WDR5, USO1, SCP2, GNAI3, MAP7D1, REPS2, PGM2, CD47, NUTF2, HPRT1, ANTXR1, ACAT1, INSL3, RNPS1, CD9, CDO1, OLFML1, DSC3, VPS13B, ST8SIA4, DEFA3, ZC4H2, PHB1, SUPT5H, SSR1, ACBD3, PEPD, IGF2R, HRG, INHBE, CDK5RAP3, MFAP1, FSCN1, WASHC2A, EIF2A, H2AX, ARIH1, SAA2, PAPOLA, JSRP1, HTATIP2, DSG3, CPXM1, RNF40, TUBA4A, H6PD, PLCG2, PARP9, CRISPLD1, HMGN5, APOM, SEC31A, ALDOC, SRSF10, FBL, DECR1, RTF1, SMIM1, NAGK, ARL8A, DUSP3, COCH, LEFTY2, MYH14, GCLM, CHAD, SRPK1, SRRM2, CRTAC1, GOLM1, TGFBI, CRIP1, VGF, MGLL, RASAL3, FMNL1, SFRP4, SAFB2, MIER1, TCERG1, VDAC2, TMX1, DBI, PENK, LPCAT2, SF3B3, ACSL4, RUVBL2, MAPK1, LTBP2, NRGN, C1QTNF3, RO60, SF3A2, DHRS7, VAMP8, YWHAB, GMFB, PRG3, PSMD1, IFITM1, ALDH1B1, PLP2, MTA2, SAMSN1, RIPOR2, NEFH, ATG3, FCN1, ADAMTS8, MVP, OXR1, DKC1, CDA, KLK14, CYP4F3, ERP29, CAB39, TNXB, SRGAP2, KLK7, PDCD4, LGALS3, TSPO, HSDL2, SMARCD2, MAGED2, RAD21, CSNK2B, EHD2, MPZ, VAPA, HEG1, ATP5PD, SERPINA3, PRRC2C, MATN2, C3orf85, G3BP1, FLOT1, SPAG5, HECTD3, KRT15, SAMD9, RBM8A, CTBS, PECAM1, CCDC93, MCM3, MAX, ADAMTSL4, NFATC1, GNLY, PXK, CTDP1, IFIT5, DEF6, CREB1, TINAGL1, TRA2A, APOA1, ETF1, KLKB1, DTX3L, NASP, PSD4, MOB3A, UNC13D, ARHGAP26, HDGFL2, RBM25, CLSTN1, THUMPD1, BANF1, CTNNA1, GFRA1, YTHDC1, GAS2L1, SUPT16H, KRT75, BUB3, ARPC5L, HSP90AB1, STAG2, ITLN1, DDX39A, KRT18, PSMB2, MRC1, SMARCA2, ARPC1A, FGFBP2, CLEC3B, GPD2, LOX, EPS15, FAH, VEGFA, CDH1, AGXT, TRIR, RPS29, LECT2, GALK1, EML3, BST1, LTBP3, ORM1, GMPPB, DERA, SDCBP, FHIP2A, BLOC1S5, SH2B3, RBM3, ABAT, SCPEP1, BLVRA, SMAD2, DCTN1, PTBP1, EIF2B2, RTN1, BMX, DST, U2AF2, HSD17B12, COPS5, DYNC1I2, CHID1, ISG15, SSRP1, MX1, WDR1, SOD2, CLASP2, CYB5B, PTX3, GALNT2, CFHR1, LYVE1, ACAA1, GGT1, H1-4, SMC4, SMARCC2, BCR, SART3, SMC1B, EIF4A3, PAM, MIA3, CARHSP1, SFRP2, SCAMP2, DYSF, PRKAR1A, GAS7, APOBR, RALBP1, CCIN, NCF4, CCDC3, PNN, RNASET2, SRP54, EIF3K, ALOX5, CALHM4, BRD3, XRCC1, CCN5, GBE1, PML, ANTXR2, AHSP, MBNL1, SLTM, YWHAZ, ELN, APBB1IP, SERPINA5, MUC7, IFI30, SAMHD1, MMP8, EXOC5, PDZK1IP1, GRB2, ECH1, RGS18, DRG1, HSP90AA1, SCYGR5, UBA1, UBQLN1, FAM107B, AMPD3, SMARCA5, ARFGEF2, MUC5AC, BAG6, PADI3, CRP, DMKN, BHMT, SLC2A1, GBP1, SF3A3, ECRG4, JMJD6, IGFBP5, RBM39, PIP4K2C, NPL, LAMB1, REEP5, PIP4K2B, OCIAD1, KTN1, PBXIP1, RIGI, CST7, AKR7A2, NCAPD2, CD99, CEBPB, OAS3, HMOX1, TPP2, MAGOH, ENDOU, TCOF1, FBLN2, FPR1, BMP1, IWS1, MMP3, FCAR, SAA1, SHOC2, PDZK1, ATP5PO, H1-5, VDAC1, SUCLG2, CST5, MGP, GFRA2, NONO, SH3KBP1, CEACAM8, LARP1, VPS35, SURF4, GNA11
Column: 13054_2024_5000_MOESM2_ESM.xlsx-DC-vs-HC-Gene_Name

Genes (15): CCL17, YES1, ENTPD5, CLCN6, PC, FETUB, LAMA5, CCDC126, DUSP23, PGLYRP2, A4GALT, NOTUM, SYT11, AOX1, PON1
Column: 13054_2024_5000_MOESM3_ESM.xlsx-down_regulated-group

Genes (194): LZIC, SFTPD, USP39, HAO1, HPCAL1, WDR26, AGFG1, BOD1L1, DCTN2, TRIM16, CYB5A, ADAR, SORD, TBC1D10B, PSMB9, ITPA, TXNRD1, ZC3H18, KLHDC4, KDM1A, ALDH7A1, TAP2, EDF1, TEX264, MEFV, DDX39B, THYN1, ARK2N, HSPH1, RELA, PRPF38B, LYST, PARP1, ATP6V1H, MYH3, FPR2, C1QTNF1, WTAP, HGD, FGR, MAP2K1, SHMT1, PSMB7, LDB3, AP1B1, ZZEF1, ADAMTSL3, WDR81, STAT3, TXNIP, SART1, MAP4, BLOC1S3, COX7C, PRP4K, MBOAT7, CDC50A, NCAPH, SLC25A24, SORL1, BBOX1, CTRB2, C5AR1, POR, WBP4, HADHA, WDR17, CPSF7, USP8, DNAJB6, SPCS2, SPAG9, ACAP1, LEO1, GTF2F2, TRIP12, PCNP, C1QBP, SNU13, PFKFB2, RBBP5, HVCN1, ALPL, SIN3A, SCAF11, PLXNA3, DPY30, PFDN2, HSPA4, DCTN4, SRSF11, STARD10, RERE, VPS26A, MTREX, PGM3, RBMX, EEA1, GRK2, SLC4A1AP, RPA1, DBR1, HSD17B8, MAMDC2, BSDC1, SON, VPS35L, CUL4B, PRSS2, ERLIN1, TNNI2, XPO1, GATAD2A, AP2A2, ARID3A, PSMB8, ALDH2, GMPR2, ACTL6A, NIBAN1, BAZ1B, CD63, IMMT, SIRPA, DNMT1, OCLN, ALDH1L1, MYBPC1, GLYR1, ERO1A, XRCC4, SDHB, ATP6V1D, ATP6AP1, SUN2, COPZ1, PTBP3, GAR1, SETD3, ARL6IP1, SAP30BP, CA4, IL33R, ALOX5AP, CUL5, NNMT, RECQL, SF3B6, ABHD14B, C2CD5, TP53I3, SEC62, CSRP3, UBE2I, AGTPBP1, CDV3, CHMP2B, CYSTM1, NEK7, CLIC4, CHRAC1, NDRG1, WDR91, TNNC1, DR1, ZC3H15, ETHE1, U2SURP, OXCT1, ATP5MG, DNMBP, BACC1, TPR, RAD50, MCM5, NANS, PIK3R1, DCUN1D1, SACM1L, CASC3, LAMTOR1, SH3GLB1, SMYD5, MAT2B, ENDOD1, GTF2F1, MGST1, SEC13, RBBP7, DDX21, ISOC1, GRIPAP1, PTK2B, SCFD1
Column: 13054_2024_5000_MOESM3_ESM.xlsx-up_regulated-group

Genes (417): METAP2, KRT9, YBX1, DKK1, RELN, KRT1, HBA2, ATP5F1C, LAMA1, SMAD2, PRKAR2A, GAPDH, VCAM1, MYOC, TYMP, SAA2, DNAJA1, IGFBP1, SRRM2, MYH14, PF4V1, DSG1, CALCOCO1, KRT10, CFHR1, COPS3, ATP5IF1, ASAH1, PSMA5, KRT6A, H4C16, VSIG4, USP4, TUBA4A, SLPI, MIA3, TALDO1, CHGB, SLC2A3, PPP1R3A, GSTO1, C1S, MYL1, PSMB1, AHSP, PURA, MBNL1, PPP1R7, MAN1A1, DSP, LDHB, WDR1, RAB27B, EIF4G1, ACTN1, KRT77, PPBP, TCEA1, ACIN1, LTN1, ILK, ACTR2, UBE2H, RPLP2, CYC1, H2AZ1, MTDH, USP9X, SPP1, DNAJA2, DENR, C1QB, APOBR, GRIPAP1, EIF3A, SPTBN1, AHNAK, MARCO, RAN, CAST, KRT16, RANBP1, STMN1, KRT23, FNBP1L, VCL, CLTA, RPL30, DBH, PTK2, ARL6IP5, EPX, SRGN, CNPY3, INHBC, PLIN3, PRKCSH, ANOS1, HTATSF1, PTPRF, DNAJA4, KPLCE, PODN, SRSF6, BLMH, YWHAE, PDLIM5, DBN1, CAPNS1, LDHA, SMOC1, UBR4, RCC2, TGM1, SERPINB12, SERBP1, NPC2, KRT80, SCGB1A1, TBC1D10C, PTMA, ACO1, LMNB1, ITGB3, CARS1, LMNA, TNIK, MARCKS, COPS6, NUCB1, SLC22A4, SRSF10, EZR, KRT14, CHGA, SEC22B, YWHAG, PRDX1, ANGPTL8, EIF3J, COX7C, ILF3, PLEKHF2, EEF2, C1QBP, MTPN, MYL4, PLIN4, ATP5PO, S100A6, PPP6C, CDO1, RTN4, LBP, TBCA, SAFB, CAPN2, HBG1, ANXA7, HSP90B1, TPM1, BCAP31, BASP1, KRT5, RPS10, ITGA2, BST1, TARS1, SERPINA10, PLIN1, HUWE1, MICU1, ASL, XPO6, MASP1, MIA, TGFB1, TSG101, NUCKS1, CKAP4, PIP4K2B, PPP2R1A, HSPA1A, TCOF1, LRRC59, PSMA7, SELP, GLIPR2, FKBP15, MACROH2A1, CYSTM1, JUP, BPIFB1, G3BP2, SH3BGRL3, CERT1, SEC62, PGLYRP1, C1QA, NUCLEOLIN, CAND1, CYB5B, KRT8, EIF3B, GPC6, PLCB3, RTN3, CAT, HPSE, ANXA2, BCLAF1, KRT71, SF3B6, COX6C, PSME2, RAB7A, ME2, CIRBP, PLAT, PDGFC, HDGF, SRPX, CHMP2A, KPRP, TNC, HSP90AB1, YBX3, GSTK1, MGST1, SMAP2, ST6GALNAC6, ANGPTL3, TMED2, MBL2, ENO1, SPON1, NFKB1, PDLIM1, PRDX6, UBE2Z, KRT6B, NCCRP1, USP15, FCER1G, HSPB1, SYK, PPP1CA, ARPC3, TIMP3, FLG2, PSMA3, COPS4, TMPO, KMT5A, STRN, KRT7, NPM1, EEF1D, AHSA1, C1R, NME1, HEG1, CRP, INHBE, VNN2, PRELP, PABPC1, TRIP10, MSN, AKAP12, UBE2O, SLC25A3, DDOST, RPS29, PGM1, DMBT1, PICALM, GLG1, KRT2, SAA1, ITGA2B, CCDC3, LCP1, KRT4, NRDC, EPB41L2, MMRN1, ASAP2, CTSL, MLEC, S100P, ARAP1, SAFB2, COL14A1, PRDX2, CD36, GDF15, PDGFA, TNNT1, C1QC, CDK5RAP3, DOK3, CSRP1, HRC, PXDN, TGM3, HBB, ATP5F1B, AEBP1, LIPG, RPRD1B, SLC25A5, AHCY, PPM1G, HBD, PPIA, CTSB, ITGA6, RPLP0, TUBA8, ITGB1, HSDL2, TAGLN2, FGL1, HTRA1, IDH1, PIN1, SFTPB, SERPINE2, WARS1, DSC1, CDC37, CCAR1, MANF, DPT, CCL16, CNOT3, CAVIN1, PSME1, PSMB5, RPS11, CCL5, PFN1, FBP1, SOD2, PLA2G2A, FUS, NAP1L4, RPL14, PDIA4, SWAP70, PA2G4, ESD, CCN2, NACA, NUDC, WNK1, PARK7, PCSK9, OXSR1, FLG, TBCB, TXN, HSP90AA1, KRT78, GLRX, RANBP3, PAFAH1B1, WDR44, TNNT3, TAGLN, TACC1, BLVRB, PPP1R11, CHI3L1, VWF, TREML1, OLFML3, PSMA1, LMNB2, CA1, HARS1, ARK2N, COL12A1, TKT, CAPN1, KRT27, RPL18A, PTMS, PGK1, PIGR, BAG6, KRT13, PRG3, SIL1, EHD4, S100A16, B2M, TGFBI, RPL10A, ILF2, ARG1, KRT73, TMED7, TNNI1, ANGPTL4, PSMA6, SH3BGRL, GPX4, RANGAP1, HRNR, SF3A1, OLFML2A, SPRR1B, RDX, MT-CO2, CAMK2G
Column: 13054_2024_5000_MOESM7_ESM.xlsx-nodes-Gene_Name

Genes (31): SPP1, LMNA, NUCB1, TBCA, TAGLN2, EEF2, VCAM1, PTMS, SPON1, EZR, LBP, TMED2, MYL4, PPP1R7, LDHB, PDIA4, HRNR, PSMA1, KRT9, KRT1, CAND1, HTRA1, MBL2, FLG2, ACTN1, MSN, ACIN1, NACA, CAPNS1, RANGAP1, RDX
Column: 13054_2024_5000_MOESM9_ESM.xlsx-Sheet1-Protein_Gene

Genes (40): ACIN1, CTSL, CAPN2, FLG2, EZR, KRT1, TBCB, MYL4, PSME2, CAPNS1, PTMS, PPP1R7, HTRA1, LBP, PSME1, WDR44, NUDC, ASAP2, RDX, EEF2, TMED2, KRT9, EPX, HRNR, HSDL2, TBCA, SPON1, LDHB, LMNA, RANGAP1, PSMA1, NUCB1, PDIA4, SPP1, SYK, MSN, TAGLN2, NACA, PTMA, CAND1
Column: 13054_2024_5000_MOESM10_ESM.docx-2-Gene

Paper: PMC11218270
